Source: Rummagene, which extracts columns of genes from supplementary tables. Genes are given as human symbols even where the study used another organism, and not in the table's order.

Genes (67): C1orf35 PPY PLEKHO1 CDON KLF15 RPP14 TMEM229B CTSZ MIEF1 FADS3 FAM181A OBSL1 PSIP1 PCDHGA9 ILDR1 CHTF8 HNRNPUL2 POLG NR2F1 FBRSL1 EDN3 ZBTB4 ADGRD1 ASNSD1 HNRNPUL1 AMH PMEPA1 SET SMIM29 SF1 ANKRD34A WSCD1 PPP1R35 ST6GALNAC2 LIME1 SLC35A4 GSG1 SFMBT1 RASL10A ZNF286A NOM1 PERM1 MFHAS1 PIBF1 RGMA OSBP DLGAP1 IMPDH1 CHST9 ZMYM3 HOXA5 AKNAD1 MKKS EZHIP GRM6 MAST1 CDCA7L PPM1A BMAL2 ARHGEF37 TC2N GJB3 ZNF75D CBFA2T2 TSSK6 NEFH EBAG9
Column: NIHMS581490-supplement-3.xlsx-Novel_coding_regions-Unnamed_2
Caption: to 198 novel protein N-termini and 201 novel signal cleavage sites (Fig. 4b and **Supplementary Table 1**)

Genes (107): GAPDH HSP90AB1 GK PA2G4 WDR87 ZSCAN2 RPL12 HNRNPH1 NAP1L1 EEF1E1 SVIL DSTN HNRNPC HDGF ATP5MF RPS3A CTAGE1 H3C13 ASS1 RPL26 ST13 LDHA ELOC ARPC3 NPM1 RPS2 PPP1R2 BTF3 CLIC1 FABP5 UQCRB VEZT TUBB8 AK2 RPLP0 OAT RPL15 TUBB4A WASHC1 UBE2L3 ACTG1 OTUD4 RPS6 HSP90B1 MAP2K2 AP1S2 H2BC14 SSB IMMT EIF2S3 CORO1A YWHAZ ACTB UBB PDIA3 ELOB RPS23 SH3GL1 SNRPB2 RPS27A HNRNPA1 HSP90AA1 MYO15A RPS15 CFL1 KSR1 TUBB VENTX HIBCH RPS7 VDAC1 SEPTIN7 CYP2A7 RPSA MAGOH CDV3 CCT6A HSD17B4 TUBA4A HSPD1 EIF4B TPM3 ABCF2 ZSCAN29 FBL HMGB1 RPL17 PGAM1 PGM5 TPM1 RPL35 ABCE1 PPP4R3B CSRP2 SPATC1 MAGEB6 HSPA8 POLR2M PPIA EEF1A1 MGAM ARF1 RPS24 CENPV RPL7A PSMC1 FUNDC2
Column: NIHMS581490-supplement-3.xlsx-Pseudogenes-Unnamed_1
Caption: to 198 novel protein N-termini and 201 novel signal cleavage sites (Fig. 4b and **Supplementary Table 1**)

Genes (79): ANK2 PTBP3 DST PCDH7 SRCIN1 NCOR2 TMEM68 ATP2B2 NCOA5 MACF1 ARHGEF1 SYTL2 KIAA1671 ZNF778 C2CD5 TSHZ1 RAB11FIP5 SPTAN1 EIF4E2 MAMDC4 ZFTRAF1 PSMF1 AGTPBP1 EPB41L2 MBNL2 MBP ADPRHL1 HLCS MPRIP RALGAPA1 PAG1 INPP4B EPB41 RIMS2 APLP2 PLCXD2 MSL1 STK11 AQP4 BRSK2 DENND4C KLB EPB41L3 NCAM1 STX3 SORBS1 ACTN4 PLEKHG3 FMNL2 STIM1 LARP1B AMPH EPB41L1 EEF1AKMT2 AGAP1 AGAP3 SMTN FBXL18 BCAS1 LYPLA1 WIZ MAP4 MLIP ADH1B SORBS2 CCDC9B TMCC2 NACA DBN1 MYO18A DNM1 DPY19L1 ABCA8 CYYR1 CADPS2 ANK3 COL12A1 SUN1 MPZ
Column: NIHMS581490-supplement-3.xlsx-Novel_coding_regions_exons-Unnamed_1
Caption: to 198 novel protein N-termini and 201 novel signal cleavage sites (Fig. 4b and **Supplementary Table 1**)

Genes (177): PCYT1B NKX2-1 PIGB GNG4 SYTL1 LIN7A H2AC20 PPA2 ATL3 H3C3 REXO2 GOT2 TBC1D15 FABP3 CALML6 AMPD2 HYPK SPATA7 WFS1 TUBB1 SPCS1 NAXD SNRNP40 GAPDH ELANE STARD7 NDRG1 TAS2R42 MYOZ2 GSTM2 MOB4 ARHGAP25 CRLF3 GNB5 FABP5 ATP2B3 DPH1 SFTPA1 TTC39B MARCO PALLD MYL12A ENPP3 PRAM1 PRKCI H3C15 TSC22D1 DNAJC7 VAPA MAPT STXBP3 NECAB1 ARMC1 IMPDH1 SLFN11 MAN1B1 UGP2 COG5 PKM GPM6B PRMT1 WDR6 HNRNPA2B1 RPS12 TSLIG3B LYPLA1 ADPRS ACOT7 SYK ORAI1 ALDH9A1 IDI1 PFKM TUT1 GALK1 ELOVL6 MYH6 BRD4 XPO1 EOMES GEMIN2 PROX1 ALDH1A2 HNRNPR MAB21L4 GNAQ NAGK C3orf38 SNX6 OTUD7A CCDC92 MTFR1L MGST3 DCLK1 RPS3 IMPDH2 SFTPA2 ARL8B PPM1H ELOA UBA3 PHF23 PYCR2 TRMT1 NRBF2 H1-7 IMMT HIGD1A PBX4 CMPK1 CYB5B SYP PFN1 DLG4 FATE1 SRA1 SUGP2 IPO5 PLPBP ITPKA AKNAD1 SORD KHDC3L RGS19 AKR7A2 LAMTOR5 H2BC1 SMAD4 MACROH2A2 HLA-G TSLIG3A MRPS12 ITSN2 MYH7 CROCC UCHL1 MME CDK14 NPM1 FUNDC2 SMPD4 PSMD5 COPS8 COX5B ATP2B1 H2BC9 PON2 COX6A1 STK26 CCDC178 HBA1 MED16 PTPN5 MIF TIMM8B MPP1 S100A4 PSMD14 GAGE10 VPS25 TSPO2 FRY NME1-NME2 FAHD1 IKBKG HSPA8 GFAP AMER2 DYRK1A STAU1 MFN2 PFKFB1 RBP1 IL16 KHDRBS1 PPCS LYPLA2
Column: NIHMS581490-supplement-3.xlsx-Novel_N-termini-Unnamed_1
Caption: to 198 novel protein N-termini and 201 novel signal cleavage sites (Fig. 4b and **Supplementary Table 1**)

Genes (66): HNRNPA2B1 GPATCH4 TPST2 FMNL1 BAG6 DPYSL5 RAB11A PRDX4 BEGAIN NELFB LSP1 ADO PPP1R1B ABR IQGAP2 CCSER2 IFT46 SAMD8 ATP2A2 PTPA MICOS10-NBL1 MRTFA HMOX2 VKORC1L1 GLUL KHDRBS3 PTMS PON2 MSL1 DENND3 CDV3 PRKAR1A RPA1 CYFIP1 FXR2 RANGAP1 EIF4G3 C1QL3 RAPGEF2 SLC4A4 STON2 SYNE3 MTCL1 TRMT6 KSR1 C17orf58 MMD SLC6A7 TMEM128 MOCS1 SORBS2 HSPE1-MOB4 TNS1 KAT7 HNRNPA0 HECTD4 NHERF1 MIDEAS CTDNEP1 HMGA1 AAK1 FAM120A PLEKHA7 FMO2 NPLOC4 HDDC3
Column: NIHMS581490-supplement-3.xlsx-Gene_extension-Unnamed_1
Caption: to 198 novel protein N-termini and 201 novel signal cleavage sites (Fig. 4b and **Supplementary Table 1**)

Genes (40): AFDN MYL7 ALDH1A1 MATR3 RIMS1 HSP90B1 ESD HEPACAM SNPH CPNE1 YWHAG HNRNPU TRIM40 MYO5B CKB RRBP1 RAB6B VDAC3 EPB41L3 FXR1 HNRNPL CYP11B1 PPP4R3A SORBS1 MYH7 GNB1 CDKL5 ANXA5 NACA CHPT1 PAEP C9 H2BC1 PSMF1 CASK CYC1 SART3 ESPN TJP1 NCOA5
Column: NIHMS581490-supplement-3.xlsx-Exon_extensions-Unnamed_1
Caption: to 198 novel protein N-termini and 201 novel signal cleavage sites (Fig. 4b and **Supplementary Table 1**)

Genes (116): NGFR CST3 CELA2B OMG CHGA TMED5 DCD MLN TLR2 F2 ALCAM DNASE2B NPTN PROC PSCA SRL POFUT1 DUSP23 TMED1 ART3 CEACAM1 PNLIP CCK TMIGD2 CDH1 IGF2 ADGRA2 PIGR CD99L2 CFB DNER THSD4 MANF FAM171A2 HLA-DPB1 ITGAX NCLN APOE TMEM132A TAPBP MGP PENK BDH1 CRISP2 APOC3 SLC39A14 CFHR5 HRG EMC7 CFH PGLYRP2 CFP NT5E SMIM24 NAGA SPR ITGAM CELA3A CPB1 CTNS PRSS3 LYPD4 SHISA4 CELA2A GZMA ATP5F1D F12 CES3 IGF1R TFF3 MUC2 GPRC5C ACP6 ITGA7 LRP2 CXCL13 TCN1 NFASC CFHR4 AFM PNLIPRP2 A2ML1 TM9SF4 FGL1 HSP90B1 APOD TRAPPC5 ALDH9A1 ESAM GYPE NCAN COL2A1 CDH13 CRELD1 TMEM87B CCL5 TMED10 CXADR SUMF2 CR2 GUSB MRC2 CLCC1 FBN1 SELENOF PPY CA4 FGA CD93 INSL3 ERP44 CEACAM7 CARTPT TTR PECAM1 IGFBP3
Column: NIHMS581490-supplement-3.xlsx-Signal_peptide_confirmed-Unnamed_1
Caption: to 198 novel protein N-termini and 201 novel signal cleavage sites (Fig. 4b and **Supplementary Table 1**)

Genes (159): SDHA NPPA ECHDC2 GP1BA PRSS1 PLOD1 RCN2 TIMMDC1 C1S CST7 MXRA7 JMJD8 MMRN2 PTGS1 PC HTRA3 NID2 CELA3B YARS2 SDHB GUSB RCN3 ENDOD1 CD55 C4BPB IGFBP4 ALPG PILRA ACTR3C LMAN2 PDIA4 ACADVL CFB LAMA5 P4HA1 PDIA5 BSG TOMM70 SDF2 IGFBP5 IER3IP1 CD99 FBLN1 POGLUT3 LYNX1 CTRL ELAPOR1 CHL1 TOR1A APOB SERPING1 POFUT2 SELENOT ECM1 PZP FCN2 RS1 MRPS12 RBP3 OTUD6B COCH CNTNAP1 MSRA SIRPG GIMAP8 THY1 TDP2 APOA1 TMED3 MSRB2 NPY PFKP GOT2 IGSF8 CFHR3 IGSF11 PRDX4 FMOD HLA-DPB1 HLA-DOB TRH FETUB FGA ADPGK EFEMP2 HADHB PRSS8 TMED6 TMX3 LAMB2 HLA-DMB CD8B NUDCD2 CEACAM7 H6PD CST3 HEXA PNLIPRP1 ICAM1 NEGR1 TMED2 IGSF21 GDI2 ENG PPA2 NCAM1 TMED10 CPA2 TREML1 OGN PGAM5 APLP1 CD5 RPN1 PTGIS SEL1L OLFM1 DMKN NDUFB5 C4BPA HSPA4 GH2 PF4 ERLEC1 F7 GPC3 DHCR24 EPCAM PTGDS OS9 MESD HSP90B1 ALPI LAMA4 PRB3 PNLDC1 RPN2 WFDC9 APCS VEGFB DEFA6 HP QPCT HMGCL TMEFF1 CALCRL ANXA5 APOC2 HLA-DQB1 CNTFR EMID1 PROCR SDF2L1 HYOU1 PAM WFDC2 CD3D APOE COMP
Column: NIHMS581490-supplement-3.xlsx-novel_signal_peptide_cleavage-Unnamed_1
Caption: to 198 novel protein N-termini and 201 novel signal cleavage sites (Fig. 4b and **Supplementary Table 1**)

Paper: PMC4403737
